Paper: PMC6420620 (part 2 of 2)
Source: Rummagene, which extracts columns of genes from supplementary tables. Genes are given as human symbols even where the study used another organism, and not in the table's order.

Column: 41598_2019_39571_MOESM6_ESM.xlsx-2213_csc_prots-Symbol
Caption: with MSC/HDF identified 85 membrane proteins exclusively expressed in CPC (Fig. 4a; Supplementary Table **S5**)  Table S5
Genes (2104): AARS1 ABCA2 ABCA9 ABCB5 ABCE1 ABCF1 ABL1 ABR ACAA1 ACAA2 ACAD9 ACADM ACADVL ACAT1 ACBD3 ACIN1 ACLY ACO1 ACO2 ACOT7 ACOT8 ACOT9 ACP1 ACSL3 ACTA1 ACTA2 ACTB ACTBL2 ACTL6A ACTN1 ACTN4 ACTR1A ACTR2 ACTR3 ADAD2 ADAM9 ADAMTS1 ADAMTS10 ADAMTS5 ADCY6 ADD1 ADD3 ADH5 ADIRF ADK ADM2 ADPGK ADRM1 ADSL ADSS2 AFAP1 AFG3L2 AGAP1 AGBL1 AGBL3 AGBL5 AGO4 AGPAT1 AGPS AHCY AHNAK AHNAK2 AHSA1 AIFM1 AIMP1 AIMP2 AK1 AK3 AK4 AKAP12 AKAP9 AKR1A1 AKR1B1 AKR7A2 ALB ALCAM ALDH18A1 ALDH1A2 ALDH1A3 ALDH1L2 ALDH2 ALDH9A1 ALDOA ALDOC ALPP ALYREF AMPD2 ANK3 ANKDD1B ANKRD28 ANKRD30A ANKRD54 ANKRD6 ANO10 ANP32A ANPEP ANXA1 ANXA11 ANXA2 ANXA3 ANXA4 ANXA5 ANXA6 ANXA7 AP1B1 AP1G1 AP2A1 AP2A2 AP2B1 AP2M1 AP3B1 AP3B2 AP3D1 AP3M1 AP3S1 APBA1 APEH APEX1 API5 APMAP APOA5 APOB APOC3 APPL2 APRT ARAP3 ARCN1 ARF1 ARF4 ARF5 ARF6 ARFGAP1 ARFGAP2 ARHGAP1 ARHGAP21 ARHGAP26 ARHGAP5 ARHGDIA ARHGDIB ARHGEF26 ARL1 ARL3 ARL4D ARL6IP5 ARL8B ARMC5 ARMCX3 ARPC1B ARPC2 ARPC3 ARPC4 ARPC5 ARPC5L ARSA ARSB ASAH1 ASB15 ASPH ATAD2B ATIC ATL3 ATN1 ATOX1 ATP11C ATP13A1 ATP1A1 ATP2A1 ATP2A2 ATP2B1 ATP2B4 ATP5F1A ATP5F1B ATP5F1C ATP5F1D ATP5MF ATP5MG ATP5MK ATP5PB ATP5PD ATP5PF ATP5PO ATP6AP1 ATP6V0C ATP6V0D1 ATP6V1A ATP6V1B1 ATP6V1B2 ATP6V1E1 ATP8B4 ATP9B ATXN10 ATXN2 ATXN2L ATXN7 ATXN7L3 B3GAT3 B4GALT1 BABAM1 BACH2 BAG2 BAG3 BANF1 BASP1 BAX BBX BCAP31 BCAT1 BCOR BCORL1 BCR BDP1 BET1 BICDL1 BID BLMH BLTP1 BLVRA BLVRB BMS1 BNIP1 BOP1 BPNT1 BPNT2 BRCA2 BRD1 BRD3 BRD7 BRK1 BSG BTF3 BTNL2 BUB3 BYSL BZW1 BZW2 C11orf68 C16orf46 C16orf96 C1QBP C6orf132 C7orf25 CACYBP CAD CALD1 CALR CALU CAMK2D CAND1 CANX CAP1 CAP2 CAPG CAPN1 CAPN2 CAPNS1 CAPRIN1 CAPZA1 CAPZA2 CAPZB CARD6 CARS1 CASP5 CAST CAT CAV1 CAV2 CAVIN1 CAVIN3 CBFB CBLL1 CBR1 CBX3 CCDC146 CCDC149 CCDC34 CCDC40 CCDC47 CCDC68 CCN1 CCN2 CCNDBP1 CCNK CCT2 CCT3 CCT4 CCT5 CCT6A CCT7 CCT8 CD151 CD274 CD44 CD59 CD63 CD81 CDC27 CDC37 CDC42 CDC50A CDCP1 CDH13 CDIPT CDK5RAP1 CDK5RAP2 CDK5RAP3 CDKL2 CDKN2A CDV3 CEACAM5 CELSR1 CELSR2 CENPI CEP162 CEP170 CEP41 CEP95 CFAP44 CFL1 CFL2 CFTR CGN CHCHD2 CHCHD3 CHD9 CHMP3 CHMP4B CHMP5 CHMP6 CHP1 CIC CIRBP CISD1 CISD2 CKAP4 CKAP5 CKB CLCC1 CLIC1 CLIC4 CLINT1 CLPTM1 CLRN3 CLTA CLTC CMBL CMKLR1 CMPK1 CNBP CNDP2 CNN2 CNN3 CNOT12 CNP CNPY2 CNTNAP1 COL13A1 COL15A1 COL1A1 COL1A2 COL23A1 COL2A1 COL4A2 COL5A1 COL5A2 COL6A1 COL6A2 COL6A3 COL8A1 COLGALT1 COMMD6 COMT COPA COPB1 COPB2 COPE COPG1 COPG2 COPS4 COPS6 COPS7A COPS8 COPZ1 COPZ2 CORO1B CORO1C COTL1 COX4I1 COX7A2 COXFA4 CPA4 CPEB3 CPNE1 CPNE2 CPNE3 CPPED1 CPT1A CRACR2A CREBZF CRIP2 CRK CRMP1 CRTAP CRYAB CRYZL1 CS CSDE1 CSE1L CSNK2B CSPG4 CSRP1 CSTB CTHRC1 CTNNA1 CTNNB1 CTNND1 CTPS1 CTSA CTSB CTSC CTSD CTSZ CTTN CUL4B CXCL8 CYB5B CYB5R1 CYB5R3 CYCS CYFIP1 CYGB CYP3A4 DAB2 DACT3 DAD1 DARS1 DAZAP1 DBI DBN1 DBNL DCAF4 DCBLD2 DCDC1 DCLK1 DCLK3 DCLRE1A DCTD DCTN1 DCTN2 DCTN3 DCTN4 DDB1 DDOST DDRGK1 DDT DDTL DDX1 DDX17 DDX18 DDX19A DDX21 DDX23 DDX39A DDX39B DDX3X DDX5 DDX53 DDX56 DDX6 DECR1 DEGS2 DENR DERL1 DES DEUP1 DHRS1 DHRS9 DHX15 DHX16 DHX38 DHX9 DIABLO DIAPH2 DIP2B DKC1 DLAT DLD DLG1 DLST DNAH12 DNAH2 DNAH3 DNAH7 DNAJA1 DNAJB1 DNAJB11 DNAJB14 DNAJB4 DNAJC10 DNAJC11 DNAJC13 DNAJC7 DNALI1 DNM1 DNM1L DNM2 DPM1 DPP3 DPP4 DPP7 DPP9 DPYD DPYSL2 DPYSL3 DSN1 DSP DSTN DTD1 DUSP3 DYNC1H1 DYNC1I2 DYNC1LI1 DYNC1LI2 DYNLL1 DYNLRB1 DYRK2 DYSF DYTN EARS2 ECE1 ECHS1 ECI2 EDF1 EEA1 EEF1A1 EEF1B2 EEF1D EEF1E1 EEF1G EEF2 EFEMP1 EFHD1 EFHD2 EFTUD2 EGLN1 EHD1 EHD2 EHD4 EIF1AD EIF1B EIF2A EIF2AK2 EIF2B1 EIF2B4 EIF2S1 EIF2S3 EIF3A EIF3B EIF3D EIF3E EIF3F EIF3G EIF3H EIF3I EIF3J EIF3K EIF3L EIF3M EIF4A1 EIF4A3 EIF4E EIF4G1 EIF4G2 EIF4H EIF5 EIF5A EIF5B EIF6 ELAVL1 ELL2 ELL3 ELOB ELOC ELOVL1 ELP2 EMB EMC1 EMC2 EML5 ENAH ENDOD1 ENG ENO1 ENO2 ENSA EPB41L1 EPB41L3 EPC2 EPDR1 EPHA4 EPRS1 EPS15L1 ERAP1 ERGIC1 ERGIC3 ERH ERLIN1 ERLIN2 ERMAP ERO1A ERP29 ERP44 ESD ESYT1 ESYT2 ETF1 ETFA ETFB ETHE1 EWSR1 EXD3 EXOC6B EZH2 EZR F3 FABP5 FADS1 FAF2 FAH FAM107B FAM111A FAM114A1 FAM120A FAM162A FAM234B FAM3C FAP FARSA FARSB FAS FASN FAU FBLIM1 FBN1 FBXL17 FBXO43 FCGBP FCHO2 FDX2 FDXR FERMT2 FERMT3 FGD6 FH FHL1 FHL2 FIGNL1 FIS1 FKBP10 FKBP11 FKBP1A FKBP3 FKBP4 FKBP7 FKBP8 FKBP9 FLII FLNA FLNB FLNC FLOT1 FMO4 FN1 FNBP4 FNDC3B FSCN1 FSTL1 FTH1 FTL FUBP1 FUBP3 FUS FUT3 FUT8 G3BP1 G3BP2 G6PD GAA GABBR1 GALK1 GALNT1 GALNT14 GALNT2 GANAB GAPDH GART GAS7 GBA1 GBE1 GBF1 GBP1 GCC2 GCLM GCN1 GCNT7 GDI1 GDI2 GFPT1 GFPT2 GFUS GGH GGNBP2 GJA1 GLB1 GLG1 GLIPR2 GLO1 GLOD4 GLRX GLRX3 GLS GLUD1 GMFB GMIP GMPPA GMPPB GMPS GNA11 GNAI1 GNAI2 GNAI3 GNAQ GNAS GNB1 GNB2 GNG12 GNPDA1 GNPNAT1 GNS GOLGA2 GOLGA3 GOLGA4 GOLIM4 GOLM2 GOLT1B GON4L GORASP2 GOT1 GOT2 GPC5 GPD2 GPI GPN1 GPR139 GPRC5A GPT GPX1 GPX8 GREM1 GRHPR GRK5 GRN GRPEL1 GSDME GSK3B GSN GSR GSS GSTK1 GSTM2 GSTM3 GSTO1 GSTP1 GUK1 GYG1 GYS1 H1-1 H1-2 H1-5 H2AC1 H2AC6 H2BC26 HACD3 HACL2 HADHA HADHB HARS1 HBS1L HCCS HDGF HDGFL2 HDLBP HEBP1 HEBP2 HECTD1 HERC2 HEXA HEXB HGS HIBADH HINT1 HK1 HLA-A HM13 HMCES HMGA1 HMGA2 HMGB1 HMGCR HMOX1 HMOX2 HNRNPA0 HNRNPA1 HNRNPA2B1 HNRNPA3 HNRNPAB HNRNPC HNRNPD HNRNPDL HNRNPH1 HNRNPH3 HNRNPK HNRNPL HNRNPM HNRNPR HNRNPU HNRNPUL1 HNRNPUL2 HP1BP3 HPRT1 HPS1 HRAS HSBP1 HSD17B10 HSD17B12 HSD17B4 HSP90AA1 HSP90AB1 HSP90B1 HSPA1L HSPA2 HSPA4 HSPA5 HSPA6 HSPA8 HSPA9 HSPB1 HSPB6 HSPD1 HSPE1 HSPG2 HSPH1 HTATSF1 HTR2B HUWE1 HYOU1 IARS1 ICAM1 IDH1 IDH2 IDH3A IDH3B IER3IP1 IFI16 IFITM1 IFNA16 IFT172 IFT25 IGBP1 IGF2BP1 IGF2BP2 IGF2BP3 IGF2R IGFBP3 IGFBP4 IGFBP5 IGFBP7 IKBIP IL1B IL1R1 IL4R ILF2 ILF3 ILK IMMT IMPA1 IMPDH2 INA INF2 INSYN2B INTS3 IPO5 IPO7 IQGAP1 ISG15 ISOC2 ITGA2 ITGA3 ITGA4 ITGA5 ITGAV ITGB1 ITGB1BP1 ITGB5 ITIH3 ITLN1 IWS1 JADE3 JAG1 JARID2 JHY JMJD1C JMJD6 JPT1 KARS1 KATNA1 KATNAL2 KATNBL1 KCNN2 KCNT1 KCTD12 KCTD4 KCTD5 KDM3B KHDC1 KHDRBS1 KHSRP KIAA0753 KIF13A KIF15 KIF3B KIF5A KIF5B KLC1 KLHL32 KLHL4 KLHL6 KLHL9 KPNA1 KPNA2 KPNA3 KPNA4 KPNA6 KPNA7 KPNB1 KRT1 KRT10 KRT13 KRT14 KRT16 KRT18 KRT2 KRT5 KRT6A KRT7 KRT71 KRT72 KRT9 KRTCAP2 KTN1 L3HYPDH LACTB LAMA4 LAMB1 LAMC1 LAMP1 LAMP2 LAMTOR1 LAMTOR2 LAMTOR3 LAP3 LARP6 LARS1 LASP1 LDHA LDHAL6A LDHB LECT2 LETM1 LGALS1 LGALS3 LGMN LIMA1 LIMS1 LIPC LMAN1 LMAN2 LMF2 LMNA LMNB1 LMNB2 LMO7 LNPEP LNPK LONP1 LOX LOXL2 LOXL3 LPCAT1 LRBA LRP1 LRPAP1 LRPPRC LRRC10B LRRC45 LRRC47 LRRC59 LRRC66 LRRC7 LRRFIP1 LRRIQ3 LRRK2 LSM2 LTA4H LUC7L2 LUC7L3 LYPLA2 LYVE1 M6PR MACF1 MACROH2A1 MACROH2A2 MAD1L1 MAGED2 MAGT1 MAML1 MAN1B1 MAN2A1 MAN2B1 MANF MAP1A MAP1B MAP1LC3A MAP2K1 MAP2K3 MAP3K1 MAP4 MAP4K1 MAP4K4 MAP7D1 MAPK1 MAPK6 MAPK8IP3 MAPRE1 MAPRE2 MARCHF9 MARCKS MARCKSL1 MARK4 MAST3 MAT2A MATCAP1 MATK MATR3 MBOAT7 MCC MCF2L MCFD2 MCM3 MCTS1 MDH1 MDH2 MEGF11 METAP1 METTL18 MGAT5 MGST1 MGST3 MIA3 MICAL1 MICAL2 MICOS13 MIF MIMS2 MLEC MMP1 MMP14 MOB1B MOGS MOK MORN3 MPDU1 MPRIP MRC2 MROH6 MRPL12 MRPL43 MRPS27 MRPS7 MSL3 MSN MSX1 MT-ATP6 MT-CO2 MT2A MTA2 MTAP MTBP MTCH2 MTDH MTHFD1 MTHFD1L MTHFD2 MTIF2 MTPN MTR MUC4 MUCL3 MVP MXRA7 MYADM MYBBP1A MYDGF MYH10 MYH11 MYH7 MYH9 MYL12B MYL6 MYL9 MYO1A MYO1B MYO1C MYO3A MYO5A MYO5B MYO9B MYOF MYRIP MYT1 NACA NAGA NAGK NAMPT NANS NAP1L1 NAP1L4 NAPA NAPB NARS1 NAXE NCEH1 NCLN NCOA7 NCSTN NDRG1 NDUFB11 NDUFS3 NDUFV2 NECAP1 NECAP2 NEDD8 NEK6 NEK7 NENF NES NEXN NFKB2 NFKBIB NFKBIE NHLRC2 NHP2 NIBAN2 NIPSNAP1 NIT2 NKTR NLGN1 NLN NLRP14 NME1 NMT1 NNMT NOL4L NONO NOP56 NOP58 NPAT NPC1 NPC2 NPEPPS NPLOC4 NPM1 NPVF NQO1 NRIP1 NSF NSFL1C NT5C1A NT5E NUCB1 NUCB2 NUCLEOLIN NUDC NUDT21 NUDT5 NUFIP2 NUP155 NUP205 NUP54 NUP62 NUTF2 OAT OBSCN OGDH OGDHL OLA1 OLFML2A OPA1 OSBP OSTC OSTF1 OTUB1 OVCA2 OXSR1 P3H1 P3H4 P4HA1 P4HA2 P4HB PA2G4 PABPC1 PABPC4 PABPN1 PACS1 PAFAH1B1 PAFAH1B2 PAICS PAK1 PALB2 PALLD PALM3 PALS1 PAN3 PAPPA PAPSS1 PAPSS2 PARK7 PARVA PCBP1 PCBP2 PCDHA10 PCDHGB7 PCDHGC3 PCK2 PCMT1 PCNA PCSK7 PCYOX1 PDAP1 PDCD5 PDCD6IP PDE3A PDHA1 PDHB PDIA3 PDIA4 PDIA5 PDIA6 PDLIM1 PDLIM2 PDLIM3 PDLIM4 PDLIM5 PDLIM7 PDS5A PDXK PDZD2 PEA15 PEAR1 PEBP1 PEPD PEX14 PEX19 PFDN2 PFDN4 PFDN5 PFDN6 PFKL PFKM PFKP PFN1 PFN2 PGAM1 PGD PGK1 PGLS PGM1 PGM2 PGM3 PGRMC1 PGRMC2 PHB1 PHB2 PHC1 PHF10 PHF5A PHGDH PICALM PIK3CA PIN1 PIN4 PITPNM1 PITPNM2 PIWIL4 PKD1L2 PKM PLAA PLAT PLAUR PLBD2 PLCE1 PLD3 PLD5 PLEC PLEKHA6 PLEKHG6 PLIN2 PLIN3 PLOD1 PLOD2 PLOD3 PLP2 PLPBP PLS1 PLS3 PM20D2 PML PNMA2 PNP PNPLA6 PNPLA8 POFUT1 POFUT2 POLD1 PON2 POR POSTN PPA1 PPFIA4 PPFIBP1 PPIA PPIB PPIC PPIL1 PPIL3 PPM1F PPME1 PPP1CA PPP1CB PPP1R12A PPP1R18 PPP1R27 PPP1R2B PPP1R7 PPP2CA PPP2CB PPP2R1A PPP2R3A PPP3CA PPP6R1 PPT1 PRAF2 PRDX1 PRDX2 PRDX3 PRDX4 PRDX5 PRDX6 PREP PREX1 PRKAA1 PRKAR1A PRKAR2A PRKCH PRKCSH PRKDC PRMT1 PRMT5 PRPF19 PRPH PRPS1 PRRC1 PRRC2A PRRC2C PSAP PSAT1 PSMA1 PSMA2 PSMA3 PSMA4 PSMA5 PSMA6 PSMA7 PSMA8 PSMB1 PSMB2 PSMB3 PSMB4 PSMB5 PSMB6 PSMB7 PSMC1 PSMC2 PSMC3 PSMC4 PSMC5 PSMC6 PSMD1 PSMD11 PSMD12 PSMD13 PSMD14 PSMD2 PSMD3 PSMD4 PSMD5 PSMD6 PSMD7 PSMD9 PSME1 PSME2 PSME3 PTBP1 PTDSS1 PTGES3 PTGIS PTGR1 PTGS2 PTMS PTPA PTPN23 PTPRN2 PTRH2 PTTG1IP PTX3 PUF60 PURA PXDC1 PXDN PXN PYCR1 PYCR2 PYGB PYGL PYM1 QDPR QPCTL QTMAN RAB10 RAB11A RAB11FIP5 RAB13 RAB14 RAB18 RAB1A RAB21 RAB2A RAB31 RAB32 RAB3B RAB5A RAB5B RAB5C RAB6A RAB6B RAB7A RAB8B RAB9A RABEP1 RAC1 RAC2 RACK1 RAD23A RAD23B RAD51AP1 RAI14 RALA RALGPS1 RALY RAN RANBP1 RANBP2 RANGAP1 RAP1A RAP1B RAP1GDS1 RARS1 RASSF2 RASSF8 RAVER1 RBBP4 RBBP7 RBM28 RBM3 RBM34 RBM39 RBM8A RBMX RBMXL2 RBMXL3 RCHY1 RCN1 RCN2 RCN3 RDH11 RDH16 RDX RECQL REEP1 REEP5 RELA REPIN1 RER1 RERE RFC1 RFTN1 RGS20 RHEB RHOA RHOB RHOC RHOG RHPN1 RIC1 RIC8A RICTOR RILPL1 RIPK2 RMDN1 RNF169 RNF170 RNF213 RNF24 RNH1 RNPEP ROCK1 ROCK2 RP1 RPE RPGR RPL10 RPL10A RPL11 RPL12 RPL13 RPL13A RPL14 RPL15 RPL17 RPL18 RPL18A RPL19 RPL21 RPL22 RPL23 RPL23A RPL24 RPL26 RPL27 RPL27A RPL29 RPL3 RPL30 RPL31 RPL32 RPL34 RPL35 RPL35A RPL36 RPL37A RPL38 RPL4 RPL5 RPL6 RPL7 RPL7A RPL8 RPL9 RPLP0 RPLP1 RPLP2 RPN1 RPN2 RPS10 RPS11 RPS12 RPS13 RPS14 RPS15 RPS15A RPS16 RPS18 RPS19 RPS2 RPS20 RPS21 RPS23 RPS24 RPS25 RPS26 RPS27 RPS27A RPS27L RPS28 RPS29 RPS3 RPS3A RPS4X RPS4Y1 RPS5 RPS6 RPS7 RPS8 RPS9 RPSA RRAS RRAS2 RRBP1 RSL1D1 RSU1 RTCA RTCB RTEL1 RTN3 RTN4 RTRAF RUBCNL RUFY3 RUNX1T1 RUVBL1 RUVBL2 S100A10 S100A11 S100A13 S100A16 SACK1E SACM1L SAR1A SAR1B SARNP SART1 SASS6 SBDS SCAMP1 SCAMP3 SCAPER SCARB2 SCFD1 SCO2 SCP2 SCPEP1 SCRN1 SCYL1 SDF4 SDHA SDHB SDK2 SEC11A SEC13 SEC14L2 SEC16A SEC22B SEC23A SEC24A SEC24C SEC24D SEC31A SEC61A1 SEC61B SEC63 SELENOS SEMA6D SEMA7A SERBP1 SERPINB1 SERPINB2 SERPINB3 SERPINB6 SERPINB7 SERPINB8 SERPINB9 SERPINE1 SERPINH1 SET SETDB1 SETMAR SF3A1 SF3B1 SF3B2 SF3B3 SFPQ SFXN1 SFXN3 SGSH SGTA SH3BGRL SH3BGRL3 SH3BP4 SH3GL1 SH3KBP1 SHMT1 SHMT2 SIL1 SKI SKIC2 SKIC8 SLC12A1 SLC12A2 SLC15A3 SLC16A1 SLC16A3 SLC17A3 SLC19A2 SLC1A5 SLC25A1 SLC25A11 SLC25A12 SLC25A20 SLC25A24 SLC25A3 SLC25A39 SLC25A4 SLC25A5 SLC25A6 SLC2A1 SLC30A7 SLC34A1 SLC35F6 SLC39A14 SLC3A2 SLC46A1 SLC49A3 SLC4A1AP SLC4A3 SLC7A5 SLIRP SLTM SMC1B SMC2 SMPDL3A SMS SNAP23 SND1 SNRNP200 SNRNP48 SNRNP70 SNRPA1 SNRPC SNRPD1 SNRPD2 SNRPD3 SNRPE SNRPF SNRPG SNRPN SNU13 SNX1 SNX18 SNX2 SNX3 SNX6 SNX9 SOD1 SOD2 SORBS3 SOS2 SP100 SP140L SPAG9 SPARC SPARCL1 SPATA31C2 SPATS2 SPOP SPTAN1 SPTB SPTBN1 SPTBN2 SPTLC1 SQOR SQSTM1 SRA1 SRI SRM SRP14 SRP54 SRP68 SRP72 SRP9 SRPRA SRPRB SRRM1 SRRM2 SRSF1 SRSF2 SRSF3 SRSF5 SRSF7 SRSF9 SSB SSBP1 SSR1 SSR3 SSR4 SSX2IP ST13 STAC STAR STARD10 STAT1 STAT3 STAU1 STIM1 STIP1 STK10 STK26 STMN1 STMN2 STOM STOML2 STPG1 STRAP STT3A STT3B STUB1 STX12 STX18 STX7 SUB1 SUCLG1 SUCLG2 SUGT1 SURF4 SVEP1 SWAP70 SYNCRIP SYNE1 SYNE2 SYNE3 SYNM SYNPO TAF15 TAF4 TAF5 TAGAP TAGLN TAGLN2 TALDO1 TANC2 TARS1 TAS2R3 TAX1BP3 TBC1D23 TBC1D7 TBCA TBCB TBL2 TBL3 TBX3 TBX6 TCIRG1 TCP1 TCP11 TECR TEKT2 TF TFG TFPI2 TFRC TGFBI TGFBR2 TGM2 TGOLN2 THBS1 THNSL2 THY1 TIGAR TIMM13 TIMM44 TIMM50 TIMP1 TIMP3 TJP1 TJP2 TJP3 TKFC TKT TLN1 TM9SF2 TM9SF3 TM9SF4 TMBIM6 TMED10 TMED2 TMED4 TMED5 TMED7 TMED9 TMEM109 TMEM127 TMEM151A TMEM165 TMEM214 TMEM237 TMEM256 TMEM263 TMEM33 TMEM43 TMEM64 TMOD3 TMX1 TMX3 TNFRSF10C TNFRSF10D TNFRSF19 TNPO1 TNRC6A TNS1 TOMM22 TOMM40 TOP1 TOP2B TOR1A TOR1AIP1 TOR1AIP2 TP53BP1 TP53I3 TPBG TPD52L2 TPI1 TPM1 TPM2 TPM3 TPM4 TPP1 TPR TPRN TPT1 TRA2A TRA2B TRAM1 TRAP1 TRAPPC5 TRIM28 TRIM42 TRIO TRIOBP TRIP10 TRIP12 TRPC4 TRPV2 TSLIG3A TSN TSR1 TST TSTD2 TTLL12 TTN TUBA1A TUBA1B TUBA1C TUBAL3 TUBB TUBB2A TUBB3 TUBB4A TUBB4B TUBB6 TUFM TUSC3 TWF1 TWF2 TXLNA TXN TXNDC12 TXNDC15 TXNDC17 TXNDC5 TXNL1 TXNRD1 U2AF2 UACA UAP1 UAP1L1 UBA1 UBA3 UBA52 UBA6 UBAP2L UBE2H UBE2I UBE2K UBE2L3 UBE2M UBE2N UBE2O UBE2Q2 UBE2V1 UBE3A UBQLN1 UBQLN2 UBR4 UBXN1 UBXN4 UCHL1 UCHL3 UFD1 UFM1 UGDH UGGT1 UGP2 UGT1A4 UNC45A UNC45B UQCRB UQCRC1 UQCRC2 UQCRFS1 UQCRH UQCRQ USO1 USP11 USP14 USP5 USP6NL USP8 USP9X UTRN UVSSA VAMP3 VAPA VARS1 VASP VAT1 VAT1L VBP1 VCL VCP VCPIP1 VDAC1 VDAC2 VDAC3 VIM VKORC1 VLDLR VMP1 VPS13C VPS26A VPS29 VPS35 WARS1 WBP1 WDFY1 WDR1 WDR36 WDR48 WDR62 WDR7 WWP2 XIRP2 XPNPEP1 XPO1 XPO5 XPOT XRCC5 XRCC6 XRN2 YARS1 YBX1 YBX3 YIF1A YKT6 YWHAB YWHAE YWHAG YWHAH YWHAQ YWHAZ ZEB1 ZFAND4 ZFP1 ZFPL1 ZKSCAN1 ZMAT4 ZNF134 ZNF185 ZNF20 ZNF202 ZNF205 ZNF326 ZNF425 ZNF451 ZNF518A ZNF536 ZNF594 ZNF598 ZNF609 ZNF624 ZNF641 ZNF682 ZNF721 ZPR1 ZRANB3 ZSWIM1 ZYX

Column: 41598_2019_39571_MOESM6_ESM.xlsx-245_CPC_membrane-Symbol
Caption: with MSC/HDF identified 85 membrane proteins exclusively expressed in CPC (Fig. 4a; Supplementary Table **S5**)  Table S5
Genes (235): ABCA2 ABCB5 ACTR2 ACTR3 ADAM9 ADCY6 ADRM1 AIMP2 ALCAM ALPP ANK3 ANO10 ANPEP ANXA1 ANXA2 ANXA4 ANXA5 ANXA6 ANXA7 APMAP ARF6 ARHGEF26 ARL8B ATP11C ATP1A1 ATP2B1 ATP2B4 ATP6V1A BSG BTNL2 CAP1 CAP2 CAPRIN1 CAV1 CAV2 CD151 CD274 CD44 CD59 CD63 CD81 CDCP1 CDH13 CEACAM5 CELSR1 CELSR2 CFTR CGN CLIC4 CLPTM1 CLTA CLTC CMKLR1 CNPY2 CNTNAP1 COL13A1 COL23A1 CPEB3 CRIP2 CSPG4 CTNNA1 CTTN DAB2 DCBLD2 DLG1 DNM2 DPP4 DSP DYSF ECE1 EHD4 EMB EMC1 ENAH ENG EPB41L1 EPB41L3 EPHA4 EPS15L1 ERLIN1 ERLIN2 EZR F3 FADS1 FAS FBLIM1 FLOT1 GABBR1 GFUS GJA1 GNA11 GNAI1 GNAI2 GNAQ GNAS GNB1 GNB2 GNG12 GPC5 GPR139 GPRC5A GRK5 HLA-A HRAS HSPG2 HTR2B ICAM1 IFITM1 IGF2R IL1R1 IL4R ILK ITGA2 ITGA3 ITGA4 ITGA5 ITGAV ITGB1 ITGB1BP1 ITGB5 ITLN1 JMJD6 KCNN2 KCNT1 KCTD12 KRT6A KRTCAP2 LAMP1 LAMP2 LAMTOR1 LIMS1 LRP1 LRPAP1 LRRC7 LYVE1 MAGED2 MAGT1 MARCKS MBOAT7 MLEC MOK MRC2 MSN NCEH1 NCSTN NECAP1 NEXN NKTR NLGN1 NT5E PALS1 PCDHGC3 PDZD2 PEAR1 PGRMC1 PLAUR PLIN2 PON2 PPFIA4 PPFIBP1 PPIL1 PRPH PTPRN2 RAB13 RAC1 RFTN1 RHOC RIPK2 RRAS2 RUFY3 SCARB2 SEMA6D SEMA7A SLC12A1 SLC12A2 SLC16A1 SLC16A3 SLC17A3 SLC19A2 SLC1A5 SLC25A1 SLC2A1 SLC34A1 SLC39A14 SLC3A2 SLC46A1 SLC4A3 SLC7A5 SNAP23 SPAG9 SPTAN1 SPTB SPTBN1 SSX2IP STIM1 STMN2 STOM STOML2 STRAP STT3A STX7 TAS2R3 TBL2 TCIRG1 TECR TFRC TGFBR2 THY1 TJP1 TJP2 TJP3 TLN1 TM9SF2 TMEM165 TNFRSF10C TNFRSF10D TNFRSF19 TNS1 TPBG TRIO TRPC4 TRPV2 TUSC3 UNC45A USP6NL USP9X UTRN VAMP3 VAPA VASP VAT1 VCL VLDLR VMP1 ZYX

Column: 41598_2019_39571_MOESM6_ESM.xlsx-85_CPC_specific_prots-Unnamed_0
Caption: with MSC/HDF identified 85 membrane proteins exclusively expressed in CPC (Fig. 4a; Supplementary Table **S5**)  Table S5
Genes (84): ABCA2 ABCB5 ALPP ANK3 ARHGEF26 ATP11C BTNL2 CAP2 CD274 CDCP1 CDH13 CEACAM5 CELSR1 CELSR2 CFTR CGN CMKLR1 COL23A1 DCBLD2 DPP4 DYSF EMB EPB41L1 EPB41L3 EPHA4 EPS15L1 F3 FADS1 FBLIM1 GABBR1 GNAQ GPRC5A GRK5 HLA-A HSPG2 HTR2B ID1 IL1R1 IL4R ITGA3 ITGA4 ITGAV KCNN2 KCNT1 KRT6A KRTCAP2 LRRC7 LYVE1 MAGT1 MOK NECAP1 NKTR NLGN1 PALS1 PDZD2 PEAR1 PLAUR PLIN2 PPFIA4 PTPRN2 RIPK2 RUFY3 SEMA7A SLC12A2 SLC19A2 SLC34A1 SLC39A14 SLC4A3 SPTAN1 SSX2IP STIM1 TAS2R3 TGFBR2 TJP2 TJP3 TNFRSF10C TNFRSF10D TNFRSF19 TNS1 TRPC4 TUSC3 USP6NL VLDLR VMP1

Column: 41598_2019_39571_MOESM5_ESM.xlsx-Hoja1-Symbol
Caption: label-free proteome classified as plasma membrane proteins according to IPA (Fig. 2; Supplementary Table **S4**)  Table S4
Genes (1099): AAMP ABCA1 ABCA12 ABCA2 ABCA4 ABCA6 ABCA8 ABCB5 ABCC1 ABCC10 ABCC3 ABCC5 ABCC6 ABCC9 ABCD1 ABCG2 ABCG8 ABO ACKR1 ACTR2 ACTR3 ACVR1 ACVR1B ACVRL1 ADAM10 ADAM11 ADAM12 ADAM15 ADAM17 ADAM33 ADAM7 ADAM8 ADAM9 ADCY2 ADCY5 ADCY7 ADCY9 ADGRA1 ADGRA2 ADGRA3 ADGRB2 ADGRB3 ADGRF1 ADGRF3 ADGRF4 ADGRF5 ADGRG2 ADGRG5 ADGRG6 ADGRL3 ADGRV1 ADIPOR1 ADIPOR2 ADORA3 ADRA1B ADRB1 ADRM1 AGRN AIMP2 ALCAM ALK AMER1 AMFR AMIGO2 AMOTL1 ANK2 ANK3 ANKMY2 ANO10 ANO2 ANO6 ANPEP ANTXR2 ANXA1 ANXA13 ANXA2 ANXA4 ANXA5 ANXA6 ANXA7 AOC3 APLNR APMAP APOBR APP AQP7 ARF6 ARL8B ART1 ART3 ASAP1 ASGR2 ASIC1 ASIC3 ASIC4 ATP10B ATP10D ATP11A ATP11B ATP11C ATP12A ATP1A1 ATP1A2 ATP1A4 ATP1B1 ATP1B3 ATP1B4 ATP2B1 ATP2B2 ATP2B3 ATP2B4 ATP7A ATP8A2 ATP8B1 ATP8B2 ATP9A AVPR1A AXL B2M B3GNT4 BAIAP2 BCAR1 BCAS1 BEX3 BMPR2 BST2 BTN2A1 BTNL2 C1GALT1 CA12 CABP4 CACNA1A CACNA1B CACNA1C CACNA1D CACNA1E CACNA1G CACNA1S CACNA2D1 CACNA2D3 CACNG7 CADM1 CADPS2 CAP1 CAP2 CAPRIN1 CASK CATSPER2 CAV1 CAV2 CAVIN2 CCKAR CCR4 CCR7 CD109 CD151 CD160 CD163 CD19 CD207 CD22 CD276 CD34 CD4 CD40 CD46 CD47 CD55 CD63 CD68 CD81 CD86 CD9 CD96 CD99 CD99L2 CDC42EP2 CDCP1 CDH10 CDH12 CDH13 CDH15 CDH19 CDH2 CDH22 CDH23 CDH24 CDH4 CDH7 CDHR2 CEACAM8 CELSR1 CELSR2 CELSR3 CERS1 CHIC2 CHL1 CHMP1B CHODL CHRM5 CHRNA9 CHRNB1 CHRNG CLCN3 CLCN5 CLCN6 CLCN7 CLDN11 CLDN15 CLDN18 CLDN20 CLDN7 CLEC12A CLEC4F CLEC4M CLEC7A CLIC4 CLMP CLNS1A CLPTM1 CLSTN1 CLSTN3 CLTA CLTB CLTC CLTCL1 CMYA5 CNGA3 CNIH1 CNIH3 CNIH4 CNNM1 CNNM4 CNPY2 CNTFR CNTN2 CNTN5 CNTNAP1 CNTNAP3 CNTNAP4 COL13A1 COL17A1 COL23A1 COLEC12 COMTD1 CORIN CRCP CRHR2 CRIP2 CRLF2 CROCC CRTAM CSF1R CSF3R CSMD1 CSPG4 CTNNA1 CTNNA2 CTNNA3 CTNND2 CTTN CUBN DAB2 DAB2IP DAGLA DAGLB DCBLD2 DCC DCHS1 DCHS2 DCLK1 DDN DEGS1 DENND1A DIRAS2 DLG1 DLG2 DLG3 DLG4 DLG5 DLGAP4 DLL1 DMD DMTN DNAJC5 DNER DNM2 DOCK4 DOCK7 DOK1 DPP4 DPP6 DRD2 DSC2 DSCAM DSG1 DSG3 DSP DST DTNB DTNBP1 DYSF ECE1 EDA2R EDNRB EFNA5 EFNB2 EGFR EHD4 EMB EMC1 EMP3 ENAH ENG ENOX1 ENPP1 ENPP3 EPB41 EPB41L1 EPB41L2 EPB41L3 EPB41L5 EPB42 EPCAM EPHA2 EPHA5 EPHA8 EPHB1 EPHB2 EPHB3 EPHB4 EPHB6 EPN1 EPOR EPS15 EPS15L1 EPS8 ERBB2 ERBB4 ERI3 ERLIN1 ERLIN2 ESAM EVPL EXOC3 EXOC6 EXOC7 EXOC8 EZR F2R F2RL2 F3 F5 FADS1 FADS2 FADS3 FAIM2 FAS FAT1 FAT2 FBLIM1 FCGRT FCMR FERMT1 FHL3 FKBP15 FLOT1 FLOT2 FLT1 FNDC1 FOLH1 FOLR2 FPR1 FPR2 FPR3 FRMD4A FRMD7 FRRS1 FYN FZD1 FZD10 FZD3 FZD6 FZD7 GABRA2 GABRA6 GABRB1 GABRG1 GAP43 GFRA1 GFUS GGT6 GJA1 GJA10 GJA4 GJD2 GLRA2 GLRB GNA11 GNA12 GNA13 GNA14 GNAI1 GNAI2 GNAQ GNAS GNAT3 GNAZ GNB1 GNB2 GNB3 GNB4 GNG12 GNG2 GNG5 GNGT1 GPA33 GPC5 GPC6 GPHN GPNMB GPR107 GPR108 GPR142 GPR143 GPR153 GPR155 GPR157 GPR176 GPR19 GPR35 GPR61 GPR65 GPR85 GPRC5C GPRIN1 GRB7 GRIK1 GRIK2 GRIK3 GRIK5 GRIN2A GRIN2B GRIN2D GRIN3B GRIPAP1 GRK5 GRM1 GRM4 GRM5 GRM6 GUCY2F GYPA GYPC HAS1 HAS2 HCAR3 HCN1 HEG1 HFE HHIP HID1 HIGD1A HLA-A HLA-B HLA-C HLA-DOB HLA-DPB1 HLA-DQB1 HLA-DRB1 HLA-G HMMR HOMER3 HRAS HS6ST2 HSPG2 ICAM1 ICAM2 ICAM3 ICOSLG IFITM3 IFNLR1 IGF2R IGSF1 IGSF11 IGSF9 IL13RA1 IL15RA IL1R1 IL1RAP IL20RA IL23R IL2RB IL33R IL4R IL6ST ILK INPP5A INPP5B IQGAP3 ITFG1 ITGA11 ITGA2 ITGA2B ITGA3 ITGA4 ITGA5 ITGA6 ITGA7 ITGAD ITGAE ITGAL ITGAV ITGB1 ITGB2 ITGB3 ITGB4 ITGB5 ITGB6 ITGB7 ITM2B ITPRID2 IYD JAM3 JMJD6 JPH1 JUP KAZN KCNA2 KCNA4 KCNAB2 KCNB2 KCNC3 KCND1 KCNH1 KCNH4 KCNH5 KCNIP1 KCNJ3 KCNJ5 KCNK6 KCNMA1 KCNMB2 KCNN1 KCNQ2 KCNQ4 KCNS2 KCNT2 KDSR KEL KIR3DL2 KIRREL1 KISS1R KIT KLB KRTCAP2 LAG3 LAMP1 LAMP2 LAMTOR1 LANCL1 LANCL2 LDLR LEPR LEPROT LEPROTL1 LETMD1 LGALS3BP LGR5 LHCGR LILRA2 LILRB4 LILRB5 LMAN1L LPAR4 LPCAT3 LRP10 LRP12 LRP1B LRP2 LRP5 LRP8 LRPAP1 LRRC15 LRRC32 LRRC4C LRRC7 LRRC8D LRRN2 LTBR LY75 LYAR MAGED1 MAGED2 MAGI2 MAGT1 MARCKS MBOAT7 MCAM MEGF10 MET MGLL MLEC MME MOK MPDZ MPIG6B MPP1 MPP3 MPZ MPZL1 MRAS MRC2 MS4A1 MSN MST1R MTMR12 MUC17 MYD88 NAALADL1 NCEH1 NCKAP1 NCSTN NECAP1 NECTIN1 NECTIN2 NECTIN3 NECTIN4 NEO1 NEXN NF2 NFASC NHERF1 NHERF2 NIPA1 NIPSNAP2 NISCH NKTR NLGN4Y NOTCH1 NOTCH2 NOTCH3 NOTCH4 NPHS1 NPTN NPY5R NRAS NRXN1 NRXN3 NT5E NTM NTNG2 NTRK1 NTRK3 NUDT2 NUMB OFD1 OGFR OPN1SW OPN4 OPRD1 OPRL1 OPRM1 OR10H4 OR10K1 OR10S1 OR10X1 OR13C9 OR1A1 OR1M1 OR1Q1 OR2A5 OR2AG1 OR2AG2 OR2K2 OR2S2 OR2T33 OR2T4 OR2Z1 OR3A3 OR4A47 OR51A7 OR52D1 OR52E2 OR52N4 OR5A1 OR5AP2 OR5L1 OR6C1 OR6F1 OR6N2 OR7C1 OR8B4 OR8I2 OR8S1 OR9G9 OSMR OSTM1 OTOF OXTR P2RX2 P2RY10 P2RY2 PALS1 PAM PANX1 PARD3 PATJ PCDH1 PCDH10 PCDHA9 PCDHB13 PCDHB6 PCNX1 PDE6A PDGFRA PDGFRB PDGFRL PDXP PDZD2 PEAK1 PGRMC1 PIGR PIP5K1C PIP5KL1 PKD1 PKDREJ PKHD1 PKP3 PLA2R1 PLAUR PLIN2 PLIN5 PLPP3 PLSCR1 PLSCR4 PLVAP PLXNA1 PLXNA2 PLXNA3 PLXNA4 PLXNB2 PLXNC1 PLXND1 PNN PODXL PON2 PPFIA1 PPFIA3 PPFIBP1 PPIL1 PPP3CB PPP4R3A PRLR PROCR PROM1 PRPH PRRG1 PSEN1 PSMG1 PTCH1 PTGDR2 PTGER3 PTGFRN PTH1R PTK7 PTP4A2 PTPRE PTPRF PTPRK PTPRM PTPRN PTPRN2 PTPRO PTPRS PTPRU PTPRZ1 PVR QRFPR RAB13 RAB2B RAB40C RAB4B RAB8A RAC1 RAET1G RAMP2 RAP2B RAPGEF6 RAPH1 RASA3 REEP6 REPS1 RET RGMA RGS11 RHBG RHO RHOC RIMS1 RIPK1 RIPK2 RNF213 ROBO1 ROBO3 ROR1 ROS1 RPH3A RRAS2 RTL8C RTN4RL1 RUFY3 RXFP1 RXFP2 RYR2 RYR3 S1PR1 SBF1 SCARA3 SCARB1 SCARB2 SCARF1 SCARF2 SCLT1 SCN10A SCN11A SCN2A SCN3A SCN4A SCN7A SCN9A SCNN1B SCNN1D SCNN1G SCTR SCUBE3 SDC4 SDCBP SELPLG SEMA4A SEMA4D SEMA5A SEMA5B SEMA6B SEMA6D SEMA7A SERINC1 SFRP2 SFRP4 SGCB SGCZ SGSM3 SH3D19 SH3GL2 SHANK2 SHARPIN SIGMAR1 SIRPA SIRPB1 SLC10A1 SLC11A2 SLC12A2 SLC12A3 SLC12A4 SLC12A6 SLC12A9 SLC13A2 SLC13A5 SLC15A1 SLC16A1 SLC16A10 SLC16A2 SLC16A3 SLC16A6 SLC16A8 SLC17A2 SLC17A5 SLC17A8 SLC18A3 SLC19A1 SLC1A1 SLC1A4 SLC1A5 SLC20A1 SLC20A2 SLC22A6 SLC22A9 SLC23A2 SLC25A1 SLC26A4 SLC26A8 SLC26A9 SLC27A1 SLC27A4 SLC29A1 SLC29A3 SLC29A4 SLC2A1 SLC2A10 SLC2A13 SLC2A3 SLC2A4 SLC30A1 SLC30A5 SLC31A1 SLC31A2 SLC34A1 SLC37A1 SLC38A1 SLC38A2 SLC38A3 SLC38A7 SLC39A1 SLC39A14 SLC39A3 SLC39A7 SLC3A2 SLC40A1 SLC43A1 SLC43A2 SLC44A1 SLC44A3 SLC46A1 SLC46A2 SLC4A10 SLC4A2 SLC4A4 SLC4A5 SLC4A7 SLC5A2 SLC67A1 SLC6A19 SLC6A2 SLC6A20 SLC6A6 SLC7A1 SLC7A11 SLC7A2 SLC7A5 SLC9A1 SLC9A5 SLC9A6 SLCO2A1 SLCO4C1 SLMAP SNAP23 SNTB1 SNTB2 SORBS1 SORBS2 SORL1 SPA17 SPAG9 SPATA13 SPG21 SPPL2A SPPL2B SPRY4 SPTAN1 SPTB SPTBN1 SPTBN5 SSNA1 SSPN ST14 STAB1 STAB2 STEAP2 STIM1 STIM2 STOM STOML2 STRAP STT3A STX12 STX3 STX4 STX7 STX8 STXBP2 STXBP3 STXBP5 SUCNR1 SULF2 SV2C SVIL SYNGAP1 SYNGR2 SYPL1 TACR1 TANC1 TAPT1 TAS1R1 TAS2R14 TAS2R9 TBC1D10A TBC1D8 TBC1D9 TBL2 TBXAS1 TCIRG1 TECR TEK TENM1 TENM2 TES TFRC TGFBR2 THEM4 THY1 TJAP1 TJP2 TLN1 TLR1 TLR5 TM4SF1 TM7SF3 TM9SF2 TMEM115 TMEM158 TMEM165 TMEM50B TMEM59 TMPRSS3 TNFRSF10B TNFRSF10C TNFRSF10D TNFRSF11B TNFRSF12A TNFRSF14 TNFRSF8 TNR TNS1 TNS2 TPBG TPCN1 TPO TRAK2 TRAPPC9 TREML1 TRHDE TRIB2 TRIO TRO TRPA1 TRPC1 TRPC7 TRPM3 TRPM4 TRPM6 TRPM7 TRPM8 TRPV1 TRPV2 TRPV3 TRPV4 TSPAN13 TSPAN3 TSPAN31 TSPAN32 TSPAN6 TSPAN9 TTC7A TTYH3 TUSC3 UNC45A UNC5B UNC5C UNC5D UNC93A USP48 USP9X UTRN VAMP2 VAMP3 VAMP5 VAPA VAPB VASP VAT1 VCL VEZT VIPAS39 VIPR1 VIPR2 VLDLR VMP1 VN1R1 VTI1A VTI1B WNK4 XG XPNPEP2 XPR1 ZACN ZAP70 ZC3HAV1 ZFYVE27 ZYX
